Gene lists read by software from the paper's tables and supplementary files (Rummagene). Names were converted to human gene symbols, whatever the organism studied; row order is not kept.

Genes (19): RPS5, RPS19, RPS20, PSMD1, RPS26, HTR1E, RPS17, RPS28, RPS15, RPS21, RPS27, RPS13, RPS24, RPS25, RPS18, FAU, RPS23, RPS29, RPS16
Column: mental_v12i1e67802_app2.docx-14-

Paper: PMC12590051
